Paper: PMC7437026
Gene lists read by software from the paper's tables and supplementary files (Rummagene). Names were converted to human gene symbols, whatever the organism studied; row order is not kept.

Column: 12917_2020_2514_MOESM1_ESM.xlsx-Supplementary_table_S1-Unnamed_2
Caption: Regarding the oral clinical condition of each animal, **1**  Additional file 1: Supplementary Table S1. Proteins common to all participating dogs. Supplementary Table S2. Specific proteins identified in dogs without dental calculus. Supplementary Table S3. Specific proteins identified in dogs with dental calculus. Supplementary Table S4. Peptide sequence of the most abundant proteins from all groups and; Supplementary Table S5. Proteins-protein relationship involved in Reactome pathways in the group of dogs with dental calculus
Genes (97): A1BG, ACTN1, ADCY9, AHSG, AKAP9, ANK2, ANK3, ANKRD17, APOA1, ARHGDIB, ATXN7, B2M, BLTP1, BPIFA1, BPIFA2, BPIFB1, BPIFB2, BPTF, BRCA2, BRD10, BRPF1, C3, C6orf58, CA6, CACNA1E, CAPG, CASP14, CCSER2, CDC42BPB, CFL1, COBL, CRYBG3, CST6, DCC, DCLRE1A, DGUOK, DMBT1, DMTN, DNAH7, DVL1, EML5, ENO1, EVA1C, FSIP2, GAPDH, GC, GPI, GSN, H4C7, HELZ2, HERC2, HIVEP1, HSPA1L, HYAL1, IVL, KMT2A, LCP1, LPO, LTF, MACF1, MGA, MMP8, MTOR, MUC5B, MYCBP2, NAV2, NAV3, NBEAL1, OBP2B, PAK6, PGAM1, PIGR, PIP, PKM, PNN, POLR3A, PPRC1, PRKDC, S100A12, S100A2, SERPINB1, SFN, SYNE1, SYNE2, TENM3, TF, TKT, TMC3, TTN, TTR, UBR4, WDFY3, YWHAB, YWHAZ, ZEB2, ZFYVE26, ZG16B

Column: 12917_2020_2514_MOESM1_ESM.xlsx-Supplementary_table_S2-Unnamed_2
Genes (210): ACADVL, ADGRF1, ADGRG4, AFF4, AHNAK, AJAP1, ANKS1A, ANKS1B, APBB1, APC, APP, ARFGAP1, ARHGAP11A, ARHGDIA, ARHGEF12, ASTN2, ATP11C, AZGP1, BCOR, BOD1L1, BRCA2, BSN, BTBD8, BUB1, CACNA1G, CARD11, CCDC177, CCDC73, CCR7, CDH7, CELF2, CEP152, CEP162, CEP95, CHD3, CHM, CLASP1, CLDN14, CLIP1, CLIP2, COBLL1, COG2, COL6A6, CROCC, CRY1, DCHS1, DMKN, DMRT1, DNAH3, DNTTIP2, DOCK3, DOCK5, DSC2, DST, DTHD1, DTX3L, E2F7, ECPAS, ETAA1, FARP2, FAT1, FAT2, FAT3, FBXO42, FEM1C, FGD6, FNDC1, FNIP2, FOXP1, FRAS1, FRMPD1, FRYL, GARIN4, GAS2L1, GHR, GTPBP2, H2AZ1, HCFC1, HEATR5A, HECTD4, HERC1, HMCN1, HRG, IL1RAP, IPO4, IQCN, ITGB2, ITPR3, ITPRID2, JADE3, KALRN, KCNH3, KIAA1958, KIF12, KIF20B, KIF26B, KRT10, KRT24, KRT3, KRT75, KRT9, LMNTD2, LRP1B, LRP4, LRRK2, MAP7D3, MAPK6, MDN1, MICALL2, MPHOSPH9, MTSS1, MUCL1, MYOCD, N4BP2, NBEA, NCOA6, NEDD4L, NFRKB, NHSL1, NISCH, NLRP5, NMUR1, NOLC1, NRG2, OLIG2, OSBP2, OTOG, PARP8, PASK, PCLO, PDCD4, PDE4A, PGK1, PHIP, PLCE1, PLIN4, PLXDC2, PNP, POC5, POLH, PPFIA2, PPIP5K1, PPP1R12B, PRCC, PRDX5, PXDNL, R3HCC1L, RAI1, RANBP2, RASGRF2, RBM23, RDH5, RIC1, RNPS1, RPRD2, RTN4, RTTN, RUNX2, S1PR1, S1PR3, SACM1L, SAMD11, SCAF1, SCML2, SERPINA12, SGCZ, SGPL1, SHPRH, SLC12A1, SLC1A4, SLC29A4, SLC9D1, SLMAP, SMG1, SNX13, SRRM2, ST7, STARD9, STK10, SVIL, TBC1D5, TEX15, TF, TICAM1, TKFC, TLN2, TMEM234, TMTC2, TOGARAM1, TRPM8, TXNDC2, UBR1, UNC13C, UNC5A, USP36, USP37, VPS13D, WASHC2C, WDR81, XIRP2, XRN1, YEATS2, YTHDF1, ZFAT, ZFHX3, ZFHX4, ZFYVE16, ZGRF1, ZNF532, ZNF827

Column: 12917_2020_2514_MOESM1_ESM.xlsx-Supplementary_table_S3-Unnamed_2
Genes (266): A2ML1, ABCA1, ABCA13, ABLIM2, ABTB2, ACIN1, ACTC1, ACTN4, ADGRF5, ADGRG6, ADGRV1, AFAP1L2, AHCTF1, AIMP1, ALDOA, ALMS1, ALPK2, ANXA1, APC2, ARHGAP21, ARHGAP29, ARHGAP32, ARID3B, ASXL3, ATAD2, ATAD5, ATM, ATR, ATXN7L1, BOD1L1, BRCA2, BRWD3, BTBD10, C2CD2L, C8B, CACNA1I, CACNB4, CAD, CAMK1G, CAPN3, CASR, CCDC18, CCDC186, CCDC88A, CCNB2, CDH11, CDK12, CDK13, CDK18, CDK5RAP1, CDKN2AIP, CEACAM1, CEMIP, CENPF, CEP170, CEP250, CEP350, CEP57L1, CLASP1, CLASP2, CMYA5, CP, CTNND2, DAXX, DCLK1, DENND2A, DENND5A, DNAH8, DNM1L, DOCK2, DRAP1, DSCAML1, DST, EEA1, EFR3A, EIF2AK4, EPB41L4A, ESCO1, EXPH5, FAM217A, FAT4, FBF1, FBXO43, FGD5, FLT3, FN1, FOCAD, FRMD6, FSIP1, G6PD, GAPDH, GATAD2A, GCFC2, GIPC3, GOLGA2, GPR179, GRIP1, GSDMA, GTF2F1, HBP1, HCFC2, HECTD1, HEG1, HSPA8, HTT, HUWE1, IL15RA, IQCH, IRS4, JMJD1C, KANSL3, KCTD3, KDM3A, KMT2D, KRT3, L3MBTL1, LDHA, LRWD1, LYST, MAP1B, MAP3K10, MAP4K4, MCF2, MICAL3, MLH3, MLIP, MMP9, MPRIP, MSTO1, MYO18A, MYO7B, MYO9B, NARF, NBN, NCAPD3, NCAPH, NCKAP5, NCOA3, NCOR1, NCOR2, NEK4, NFATC4, NHS, NHSL1, NHSL2, NLRP9, NOL10, NOL6, NQO1, NUP153, OLFM2, OR10K2, OSBP, OSBPL10, PALM3, PARP14, PARVA, PCDH9, PCNX2, PDXDC1, PDZD8, PECAM1, PEX6, PFN1, PHACTR4, PHF13, PHLDB2, PHLPP1, PICALM, PKD2, PKHD1L1, PLCB4, PLCH2, PLEKHA5, PLEKHG4B, PLK1, PMS2, PNPLA8, POLE, PPP1R12A, PPP1R26, PPP1R3A, PPP1R9A, PRDX6, PRKAR1B, PRUNE2, PTGR1, PTK2, RAB3IP, RAD21L1, RB1CC1, RBBP6, RBL1, RFX5, RP1, RPTOR, SACK1D, SART1, SASH1, SCAF11, SCYL2, SEC31A, SEMA3B, SEPTIN11, SETD1A, SH2D4A, SHB, SHE, SHTN1, SIPA1L1, SLC13A3, SLC1A1, SLC24A1, SLC47A2, SLC4A9, SNED1, SNTB2, SPTBN1, SRGAP2, STAB2, SVEP1, SYBU, SZT2, TACC2, TATDN2, TCN1, TENM1, TGFB1, TGM3, THBS1, TIAM1, TIAM2, TMPRSS7, TNKS, TNR, TNRC6A, TOR1AIP1, TP53BP1, TRAPPC6A, TRDN, TRIM66, TRIM67, TRIP12, TSPYL1, TTBK1, TUT4, UBN1, UBOX5, ULK2, VCAN, VPS13B, VPS13D, VRK1, WASHC4, WDR62, WNK2, YTHDC2, ZC2HC1C, ZEB1, ZMYM1, ZMYND8, ZNF280D, ZNF292, ZNF318, ZNF385D, ZNF407
